Source: Rummagene, which extracts columns of genes from supplementary tables. Genes are given as human symbols even where the study used another organism, and not in the table's order.

Genes (884): AATF, ABCA2, ABHD16A, ABHD17A, ABT1, ACACA, ACAD8, ACAP1, ACD, ACOT7, ACOX3, ADAM15, ADD3, ADGRA3, AGPAT2, AGTRAP, AIF1, AIP, AJUBA, AK6, AKAP1, ALCAM, ALDH16A1, ALG5, ALKBH6, AMBRA1, AMER1, AMH, ANKLE1, ANKRD22, ANKRD49, ANKS1A, ANKZF1, ANXA11, AP1S1, AP5S1, APC2, APEX2, APH1A, APOBEC3B, ARAF, ARF5, ARFGAP2, ARHGAP4, ARHGEF18, ARID5A, ARL2, ARL8A, ARMC5, ARRDC1, ASB6, ASPHD1, ASPHD2, ATAD3A, ATF1, ATG101, ATG9A, ATP2A3, ATP5IF1, ATP5MF, ATP5PD, ATPAF2, ATRAID, ATRIP, ATXN7L3, B3GALT6, B3GNT8, B4GALT3, BACC1, BAMBI, BBLN, BBS5, BCAS2, BCAT2, BCLAF3, BDH1, BEX1, BICRA, BMAL1, BRAF, BRAT1, BRF1, BTG1, C12orf75, C19orf44, C19orf53, C1D, C1orf21, C20orf96, C3orf80, C8orf82, C9orf40, CABLES2, CACNA2D4, CACTIN, CAMK1, CAPN15, CARD9, CASP3, CBX2, CCDC12, CCDC127, CCDC136, CCDC15, CCDC28B, CCDC88C, CCHCR1, CCL2, CCNQ, CD101, CD14, CD151, CD300A, CD58, CD99L2, CDA, CDAN1, CDC42BPB, CDIP1, CDKL1, CDKN2A, CDKN2C, CEACAM21, CENPT, CENPX, CEP128, CEP41, CEP76, CERS5, CES2, CHCHD7, CHEK2, CHPF2, CHST2, CHTF18, CHURC1-FNTB, CLIP2, CLK3, CMSS1, CNTNAP4, CNTROB, COA7, COASY, COG2, COMMD4, COMMD9, COPE, COPS8, COQ8B, COX19, COX5B, COX7A2, COX8A, CPNE2, CPSF4, CPTP, CSF3R, CSTB, CTC1, CTNNAL1, CUL9, CXCR4, CYB5R1, CYTH4, DAD1, DBI, DCLRE1B, DCTPP1, DDI2, DDIAS, DDX39A, DDX55, DENND3, DFFB, DGCR2, DGUOK, DHX30, DHX37, DIABLO, DLX2, DNA2, DNAAF5, DNAH1, DNAJC16, DNAJC21, DNAJC6, DOCK3, DOK1, DOK3, DRG2, DTWD2, DUS3L, DUSP12, DUSP4, E2F4, E2F8, EBP, EBPL, ECD, ECE2, EEF1AKMT3, EEFSEC, EEIG1, EGLN2, EHMT1, EIF1AD, EIF2B1, EIF2B4, EIF3F, ELAVL1, ELOA, ELOB, ELP5, ELP6, EMC2, EML2, EMSY, EOLA2, EPHB4, EPN1, ERF, ERGIC1, ERO1B, ESRRA, ETFB, EXOC2, EXOC3, EXOSC1, FAAP100, FABP5, FADS3, FAM156B, FAM162A, FAM193A, FAM50A, FAM78A, FASN, FASTKD4, FBRS, FBXO25, FERMT1, FERMT3, FLAD1, FLOT1, FMC1-LUC7L2, FOXO4, FOXRED2, FRMD8, FTSJ3, FUNDC1, FURIN, FUT4, FUT8, FYCO1, FZD1, GABARAPL2, GADD45GIP1, GALNT10, GANC, GBP2, GDAP1, GDAP2, GDI1, GET4, GFUS, GGT1, GINS2, GLCE, GLMP, GMPR2, GOLGA8N, GOLGA8R, GOLM1, GPAA1, GPALPP1, GPATCH2, GPD1L, GPN2, GPR132, GPR34, GRK6, GRPEL1, GTF3A, GTF3C6, GTPBP1, GUK1, H2AC6, HDAC7, HDIP1, HES6, HEXA, HEXIM1, HGS, HIBCH, HIGD2A, HLCS, HMBS, HMG20B, HNMT, HOXA9, HPCAL1, HPF1, HPS6, HS1BP3, HSPBP1, HTATIP2, ICAM1, IER3IP1, IFFO2, IFITM1, IFT81, IGFBP4, IGHMBP2, IKBIP, IL18R1, IL4I1, IL4R, ILKAP, ING1, INKA2, INPP5D, INPP5K, ISG15, ISG20L2, ISOC2, ITGB1BP1, JPT1, JRK, KATNB1, KCTD13, KDM3B, KIF13B, KIF18A, KIF22, KIFC3, KLF4, KLHL17, KLHL6, KLHL7, L3MBTL2, LACTB2, LAMTOR4, LAMTOR5, LEMD2, LEPR, LIG4, LMBR1, LMTK3, LNX2, LRFN4, LRP3, LRRC14, LRRC8A, LSM2, LSM5, LSS, LTA4H, LTO1, LYL1, LYPLA2, LYRM1, LYRM4, MADD, MAGOHB, MAN2C1, MANBA, MANEAL, MAP2K3, MAP2K7, MAP3K14, MAPKAPK5, MBD5, MBD6, MCEMP1, MCU, MECR, MED8, MEGF8, MEPCE, METTL21A, METTL23, MFNG, MFSD12, MFSD8, MICOS10, MIER2, MIS18A, MLX, MMAB, MMP25, MOGS, MPC1, MPDU1, MPST, MRPL10, MRPL13, MRPL17, MRPL19, MRPL27, MRPL44, MRPL57, MRPS12, MRPS18A, MRPS27, MRPS28, MRPS33, MRTFA, MS4A3, MSH3, MSH5, MSRA, MTBP, MTHFSD, MTNAP1, MTX2, MUC1, MXD3, MYC, MYL6B, MYLIP, MYO19, NAA10, NAA60, NAA80, NAIF1, NANS, NAXE, NBPF11, NBPF15, NCKAP5L, NCLN, NCOA1, NDUFA11, NDUFA12, NDUFAF1, NDUFAF3, NDUFAF4, NDUFB4, NDUFB7, NDUFB9, NDUFS8, NEDD8, NELFCD, NFAM1, NFATC1, NFIX, NFYC, NGDN, NIP7, NKIRAS2, NLGN2, NLRX1, NME1, NOAZFP, NOC4L, NOL6, NOP2, NPL, NPRL3, NR2F6, NRDE2, NREP, NRF1, NRROS, NSL1, NSUN5, NUDT16L1, NUP37, NVL, OAS1, OGG1, OLIG1, OSBPL2, OSBPL3, OSBPL5, OSCAR, OTUD1, OTULINL, PAAF1, PAF1, PAK1, PALB2, PAM, PAN2, PANX1, PARD6G, PARP6, PASK, PATZ1, PCCB, PCED1A, PCGF1, PCIF1, PCNT, PCNX3, PCSK7, PDCL, PDCL3, PDLIM7, PELO, PES1, PFDN5, PGS1, PHACTR3, PHB2, PHC2, PHF13, PI4K2A, PI4KA, PIAS3, PIDD1, PIGC, PIGO, PIH1D1, PILRA, PILRB, PIM2, PIN1, PINK1, PKMYT1, PKN1, PLCB3, PLD6, PLEKHG4, PLIN4, PLK4, PLPPR2, PMPCA, PMVK, PNMA1, PNPLA2, POC1A, PODXL, PODXL2, POLD1, POLE2, POLE4, POLG, POLR1E, POLR1G, POLR1H, POLR2J, POLRMT, POP7, POU2F1, POU2F2, PPIL1, PPM1F, PPP1R12C, PPP1R13B, PPP1R37, PPP2CB, PPP3CB, PPP6R2, PPRC1, PRAM1, PRDM2, PRDX5, PRICKLE3, PRPF31, PRRT4, PRXL2B, PSMC3IP, PSMD9, PSME1, PSMG2, PSMG3, PTGER4, PTGES2, PTGS1, PTOV1, PTPN6, PUF60, PWP2, PYCARD, QSOX2, RAB20, RAB43, RABEPK, RABIF, RAD51, RAD51D, RANBP10, RAP1GAP2, RARG, RASAL3, RASGRP4, RBIS, RBM19, RBM23, RCCD1, RCE1, RDH14, RECK, RECQL4, RELA, RENBP, RETSAT, RFTN1, RFX1, RFX2, RGL1, RGS14, RHOC, RIOK1, RIOX1, RIOX2, RIPK1, RIPOR1, RMND1, RNASE2, RNASEH1, RNASEH2C, RNASEK, RNF114, RNF40, RPA2, RPAP2, RPGR, RPL21, RPL27, RPL28, RPL34, RPL35, RPL35A, RPL36, RPL36A-HNRNPH2, RPL36AL, RPL37A, RPL39, RPL41, RPLP2, RPS12, RPS15A, RPS19, RPS19BP1, RPS25, RPS26, RPS28, RRBP1, RRP15, RRP7A, RRP9, RRS1, RSRC1, RSRC2, RTL6, RXRB, S100A4, S100A6, S100A9, SACK1D, SBF1, SCAMP4, SCAP, SCFD1, SCFD2, SCLY, SDF2L1, SDK1, SEC13, SEMA3G, SEPHS2, SERF2, SERTAD1, SFT2D2, SGK1, SH3RF3, SIGLEC6, SIL1, SIPA1, SIRT7, SIVA1, SLC11A2, SLC12A9, SLC17A9, SLC19A1, SLC22A16, SLC25A11, SLC25A22, SLC26A11, SLC2A1, SLC2A6, SLC35A2, SLC35B1, SLC35B2, SLC35C1, SLC35H1, SLC37A1, SLC39A3, SLC43A1, SLC48A1, SLC4A8, SLC52A2, SLC66A1, SLC8B1, SLC9A1, SLC9A8, SLX1A, SMARCE1, SMG9, SMIM7, SMURF2, SMYD3, SNAP29, SNAP47, SNRPD1, SNRPD2, SNX17, SNX20, SORBS3, SPATA2, SPCS1, SPG7, SPOUT1, SPPL2B, SRC, SRGAP2B, SRP14, SRSF6, SS18L1, SSR4, ST3GAL4, STAM, STARD9, STEAP3, STK11IP, STMN3, STYXL1, SUGP1, SUGT1, SULT1A4, SUN1, SUN2, SUSD6, SVIL, SYNE3, TACC3, TADA1, TAF7, TAF9B, TAGAP, TANGO2, TAP2, TBCA, TBCB, TBCC, TBL3, TCTN3, TDO2, TEAD3, TEDC1, TEP1, TESC, TEX30, TFB2M, TFE3, TFEB, TFIP11, THEMIS2, THOC6, TIGD5, TIMM13, TIMM22, TJAP1, TK1, TLNRD1, TMC6, TMED1, TMEM11, TMEM126B, TMEM129, TMEM147, TMEM158, TMEM182, TMEM222, TMEM250, TMEM63A, TMSB10, TNFRSF1A, TNFRSF1B, TNK2, TOMM5, TOR4A, TP53RK, TPCN1, TPCN2, TPST2, TRAF2, TRANK1, TRERF1, TREX1, TRIB2, TRMT2A, TRNT1, TROAP, TSEN2, TSPAN31, TSPO, TTC7A, TTF2, TUBG1, TUBGCP4, TUBGCP6, TXNL4B, UAP1L1, UBAP1, UBE2S, UBE2T, UBL7, UBQLN4, UHRF2, ULK3, UMPS, UNC93B1, UNK, UNKL, UQCR10, UQCR11, UQCRH, URB2, USE1, USF2, USP25, USP28, USP47, USPL1, UTP4, VKORC1, VMA12, VPS13B, VPS13D, WASHC1, WBP2, WDR13, WDR45B, WDR46, WDR55, WDR73, WDR90, WDSUB1, WDTC1, WWC2, XKR8, YARS2, YDJC, YEATS4, YJU2B, YRDC, ZBTB45, ZBTB9, ZC3H7B, ZCCHC24, ZDHHC21, ZDHHC9, ZFYVE27, ZMYM3, ZMYND19, ZNF101, ZNF12, ZNF200, ZNF202, ZNF316, ZNF33B, ZNF37A, ZNF407, ZNF408, ZNF438, ZNF473, ZNF493, ZNF550, ZNF584, ZNF639, ZNF655, ZNF692, ZNF696, ZNF706, ZNF766, ZNF787, ZNF84, ZNG1A, ZSCAN30, ZSWIM4, ZSWIM8
Column: Table_2.XLSX-Down_E3330_Fold_-2-Ensembl
Caption: Click here for additional data file

Genes (2134): AAAS, AAK1, AARS1, AARS2, ABCA1, ABCC5, ABHD14B, ABHD5, ABHD6, ABHD8, ABI1, ABRAXAS1, ABRAXAS2, ABTB1, ACAD9, ACOT8, ACOX1, ACP1, ACTL6A, ACTR10, ACTR8, ACVR1, ACVR2B, ADAM22, ADAM9, ADAT2, ADCY3, ADK, ADNP, ADNP2, AFDN, AFF4, AFG2A, AGGF1, AGK, AGL, AGPS, AGTPBP1, AHNAK, AHR, AHRR, AIDA, AIMP1, AIRIM, AKAP11, AKAP17A, AKAP9, AKR7A2, AKT1S1, ALDH9A1, ALG10B, ALG11, ALG2, ALG3, ALG8, ALG9, AMFR, AMMECR1L, AMPH, ANAPC13, ANAPC7, ANGEL1, ANGEL2, ANKIB1, ANKMY2, ANKRD11, ANKRD13C, ANKRD17, ANKRD28, ANKRD33B, ANKRD36, ANKRD50, ANP32B, ANXA4, ANXA5, AP1AR, AP3B2, AP3M1, AP3M2, AP3S1, AP4E1, APAF1, APC, APH1B, API5, APOBEC3C, APOL6, APPBP2, ARAP2, ARF6, ARFIP1, ARHGAP11A, ARHGAP12, ARHGAP19, ARHGAP21, ARHGAP25, ARHGEF19, ARID2, ARID3B, ARK2N, ARL15, ARL17A, ARL5A, ARL5B, ARL6IP4, ARL6IP6, ARMC7, ARPC4-TTLL3, ARPP19, ARRDC3, ASAH1, ASAP1, ASB8, ASCC1, ASF1A, ASH2L, ASIC1, ASPH, ASXL2, ATAD1, ATF2, ATF4, ATG12, ATG2A, ATG2B, ATL3, ATMIN, ATOSB, ATP11B, ATP11C, ATP2B4, ATP6V0D2, ATP6V1A, ATP6V1C1, ATP6V1H, ATPAF1, ATR, ATXN1L, ATXN2, ATXN2L, ATXN3, ATXN7, AUNIP, AURKA, AVL9, AXIN1, AZIN1, B3GNT5, B4GALT4, BACH1, BAG4, BARD1, BAZ2A, BAZ2B, BCAT1, BCDIN3D, BCL11A, BCL7A, BCORL1, BICD1, BICRAL, BIN1, BIRC3, BLOC1S3, BLOC1S5, BLTP3B, BMAL2, BMF, BMP1, BMPR1A, BMPR2, BOD1L1, BPGM, BPNT1, BPTF, BRAP, BRCA2, BRD10, BRD8, BRD9, BRI3, BRIP1, BRIX1, BROX, BRSK1, BRWD1, BRWD3, BTAF1, BTBD10, BTBD9, BTF3L4, BTN3A2, C10orf88, C12orf43, C16orf54, C17orf58, C19orf38, C19orf47, C1GALT1, C1orf52, C1orf74, C2CD3, C2CD5, C2orf68, C2orf69, C5orf15, C6orf62, CA5B, CAB39L, CABLES1, CACNB3, CACUL1, CAMKK1, CAMSAP2, CAPN7, CAPZA1, CARHSP1, CARM1, CARS1, CASP4, CASP8AP2, CBFA2T2, CBS, CBX1, CBX4, CCAR1, CCDC117, CCDC124, CCDC137, CCDC138, CCDC144A, CCDC150, CCDC174, CCDC25, CCDC28A, CCDC32, CCDC47, CCDC7, CCDC91, CCDC9B, CCL7, CCM2, CCNA2, CCNC, CCNDBP1, CCNF, CCNG2, CCNH, CCNK, CCNY, CCNYL1, CCPG1, CCR1, CCZ1, CCZ1B, CD2AP, CD36, CD74, CD84, CDC16, CDC6, CDC73, CDK1, CDK13, CDK14, CDK5RAP2, CDK9, CDKN1A, CDKN1B, CDKN2AIP, CDR2L, CDYL, CDYL2, CEBPZOS, CENPC, CENPE, CENPI, CENPN, CENPQ, CENPV, CEP104, CEP120, CEP152, CEP192, CEP20, CEP350, CEP44, CEP85L, CEPT1, CERS6, CETN3, CFAP36, CFAP97, CFLAR, CGAS, CGGBP1, CHAF1B, CHCHD1, CHCHD3, CHCHD4, CHD1, CHD2, CHD9, CHEK1, CHIC2, CHM, CHMP2B, CHMP3, CHMP4A, CHRAC1, CIP2A, CIRSR, CIZ1, CKAP2, CKAP5, CKLF, CKS1B, CLCN3, CLCN5, CLDND1, CLEC12A, CLEC2D, CLIP1, CLN3, CLN8, CLSPN, CLTC, CMTM4, CMTM6, CMTR2, CNNM4, CNOT12, CNST, COA3, COG6, COG7, COIL, COLGALT2, COMMD1, COMMD10, COPB1, COPG1, COPS3, COPS4, COPS7B, COQ3, COQ5, CORO1B, CORO2A, COX10, COX11, COX20, CPAP, CPD, CPNE3, CPOX, CPPED1, CPS1, CPSF3, CR1, CRADD, CRBN, CREB3, CREB3L2, CREBL2, CRIPT, CRLF2, CRLF3, CRTC2, CRTC3, CRYBG3, CRYZ, CS, CSGALNACT2, CSNK1G1, CSNK1G3, CSPP1, CSRNP2, CST3, CST7, CSTF1, CTBS, CTDSPL2, CTH, CTNND1, CTNS, CTPS2, CUEDC2, CUX1, CWC22, CWF19L1, CXorf38, CYB5D1, CYB5R4, CYBRD1, CYLD, CYP1A1, CYP20A1, CYP2R1, CYP51A1, CYRIA, CYSLTR1, DAAM1, DAPP1, DBF4, DCAF1, DCAF16, DCAF6, DCK, DCLRE1C, DCP1A, DCP2, DCTN5, DCUN1D1, DCUN1D2, DCUN1D4, DDA1, DDB2, DDHD2, DDI2, DDIT3, DDIT4, DDX1, DDX18, DDX20, DDX27, DDX46, DDX52, DDX59, DDX6, DDX60, DEDD2, DELE1, DENND10, DENND4C, DENND6A, DEPDC1, DEPDC1B, DESI1, DESI2, DGCR8, DGKG, DHRS7, DHX32, DHX36, DHX40, DIPK2A, DIS3, DIS3L, DISC1, DMXL1, DNAAF2, DNAJB4, DNAJB9, DNAJC10, DNASE1L1, DNM1L, DNTTIP2, DOCK4, DOCK7, DOP1B, DPAGT1, DPH5, DPM2, DPP8, DPY19L1, DPY19L3, DPY19L4, DR1, DRAP1, DRG1, DSTN, DSTYK, DTL, DTX3L, DUSP16, DUSP5, DVL2, DYNC1H1, DYNC1LI1, DYNC2H1, DYNLL2, DYNLT3, DYRK1A, DYRK2, DYRK3, DYSF, EAPP, EBAG9, ECI1, ECM1, ECT2, EDC4, EEA1, EED, EEF1E1, EEIG2, EFCAB14, EFL1, EIF2A, EIF2AK4, EIF2S2, EIF3CL, EIF3H, EIF3J, EIF4EBP1, EIF4G2, EIF5A2, EIF5B, ELF1, ELF2, ELF4, ELK3, ELL2, ELMOD2, ELOVL5, ELP4, EMB, EMC10, EMC4, EMC8, EME1, EML3, EML6, EMP2, ENAH, ENDOD1, ENG, ENKD1, ENO2, ENTPD1, ENTPD7, EOGT, EPC2, EPDR1, EPHX1, EPOP, EPRS1, ERBIN, ERC1, ERCC3, ERCC4, ERCC5, ERCC6, ERCC8, ERG28, ERGIC2, ERI1, ERI2, ERI3, ERMP1, ERO1A, ESCO1, ETFDH, ETNK1, ETV5, EVI2A, EVI2B, EVI5L, EXOC5, EXOSC3, EXOSC9, EZH1, F11R, F2RL3, FADS1, FAF1, FAM120A, FAM133B, FAM135A, FAM13B, FAM149B1, FAM174C, FAM177A1, FAM20B, FAM217B, FAM220A, FAM3A, FAM76B, FAM91A1, FAN1, FAP, FAR1, FARP1, FASTKD1, FASTKD3, FASTKD5, FBN1, FBXO11, FBXO21, FBXO28, FBXO30, FBXO33, FBXO34, FBXO4, FBXO42, FBXO46, FCER2, FCF1, FEM1B, FEM1C, FEZ2, FGD2, FGD3, FGFR1OP2, FHIP2A, FIRRM, FKBP8, FLVCR2, FMNL3, FMR1, FNDC3A, FNDC3B, FOCAD, FOXF1, FOXJ3, FOXN2, FOXN3, FOXO3, FOXP1, FOXRED1, FPGT, FRA10AC1, FRG1, FRMD3, FRMD4B, FRS2, FSD1L, FUBP3, FXR1, FYB1, FYTTD1, FZD5, GAB1, GABARAPL1, GABPA, GABPB1, GALNT3, GALNT6, GAMT, GAN, GARRE1, GAS2L3, GATAD1, GATD3, GBF1, GBP5, GCC2, GCLC, GCNT1, GCNT2, GCSH, GEN1, GFER, GFOD1, GFPT1, GGCT, GGCX, GGPS1, GIGYF1, GIMAP1-GIMAP5, GIMAP2, GIMAP8, GINM1, GINS3, GLA, GLB1, GLE1, GLIPR2, GLRX2, GLS, GMEB1, GNA11, GNA13, GNAI3, GNAQ, GNB4, GNE, GNG2, GNL3L, GNPTAB, GOLGA1, GOLGA2, GOLGA5, GOLGB1, GOLIM4, GOLPH3, GOLPH3L, GOLT1B, GOPC, GORASP2, GPANK1, GPATCH11, GPATCH2L, GPCPD1, GPD2, GPHRA, GPN1, GPNMB, GPR107, GPR137, GPR176, GPR180, GPR183, GPSM3, GPT2, GRB10, GRK5, GRPEL2, GRSF1, GSE1, GSK3A, GSK3B, GSTK1, GTF2A1, GTF2B, GTF2E2, GTF2F2, GTF2H3, GUCY1A2, GUF1, H2AC13, H2BC12, H2BC5, H4C3, HACE1, HADHB, HAPSTR1, HAUS2, HAUS3, HAUS4, HAUS8, HBEGF, HBS1L, HDHD2, HEATR5B, HECTD1, HECTD4, HELB, HELLS, HENMT1, HERC4, HERC6, HERPUD1, HEXB, HGSNAT, HHEX, HIF1A, HIF1AN, HINT3, HIPK2, HIPK3, HK3, HLTF, HLX, HMBOX1, HMGXB4, HNRNPK, HOOK3, HOXA11, HPRT1, HPS5, HSD17B11, HSD17B12, HSF2, HSPA13, HSPA14, HSPA1B, HSPA4L, HSPA6, HSPE1, HYCC1, HYCC2, IAH1, IBTK, ICMT, IDE, IDI1, IFFO1, IFIT1, IFNGR2, IFRD1, IFT46, IFT52, IFT57, IFT74, IGSF10, IK, IL10RB, IL18, IL7R, IMMT, IMPA1, INO80D, INPP4B, INPP5B, INTS10, INTS2, INTS6L, INTS8, INVS, IP6K2, IPCEF1, IPO13, IRF2BPL, ISY1, ITCH, ITGA3, ITGAL, ITGAM, ITPK1, ITPKB, ITPR2, IVD, JADE3, JAK2, JDP2, JKAMP, JMJD1C, JMJD6, JMY, JRKL, KANSL1, KANSL1L, KAT14, KAT2A, KAT6A, KAT7, KATNBL1, KATNIP, KCMF1, KCND1, KCNQ5, KCTD1, KCTD10, KCTD15, KCTD2, KCTD20, KCTD7, KCTD9, KDM1A, KDM2B, KDM3A, KDM4A, KDM5A, KDM7A, KDSR, KHNYN, KIAA0753, KIF14, KIF16B, KIF1B, KIF20A, KIF20B, KIF27, KIF5B, KIF5C, KLF10, KLF3, KLF6, KLF7, KLF9, KLHL11, KLHL12, KLHL15, KLHL24, KMT2C, KMT2E, KMT5B, KNL1, KNOP1, L2HGDH, L3MBTL3, LACC1, LAMC1, LAMTOR1, LAMTOR3, LAPTM5, LARP1, LATS1, LATS2, LCLAT1, LCMT1, LCORL, LDAF1, LDLRAD3, LDLRAD4, LEMD3, LEPROTL1, LILRA6, LILRB1, LIMS1, LIN54, LIN7C, LIN9, LINS1, LIPA, LIX1L, LMAN1, LMLN, LMNB1, LMO1, LNPK, LONP2, LONRF1, LPCAT2, LPCAT3, LPGAT1, LPIN1, LRCH1, LRCH3, LRIF1, LRRC40, LRRC57, LRRC58, LRRC8D, LRRCC1, LRRFIP1, LTBP1, LTN1, LUC7L, LY75-CD302, LY86, LYRM2, LYSMD3, LZIC, LZTFL1, MACO1, MAD2L1BP, MAEA, MAF1, MAFK, MAML2, MAML3, MANEA, MANF, MAP1LC3B, MAP3K2, MAP3K20, MAP3K7, MAP7D3, MAPK1IP1L, MAPK6, MAPK8, MAPK9, MARCHF3, MARCHF5, MARF1, MARS2, MBD2, MBD4, MBLAC2, MBNL2, MC1R, MCM8, MCPH1, MCRIP2, MDH1, MDM2, MDM4, MEAF6, MEAK7, MED12L, MED14, MED17, MED29, MEF2A, MEFV, MEIS2, MEMO1, METAP2, METTL14, METTL2B, METTL3, METTL4, METTL5, MEX3C, MFF, MFN1, MGAT4A, MIA3, MIB1, MIB2, MIDEAS, MIER1, MIGA2, MILR1, MIMS1, MINAR1, MINDY2, MIS12, MIS18BP1, MITF, MLC1, MMADHC, MMD, MMGT1, MMP14, MMS22L, MNAT1, MND1, MNS1, MNT, MOB1A, MOB1B, MOB4, MORC3, MORF4L1, MOSPD1, MPHOSPH6, MPHOSPH8, MPHOSPH9, MPV17, MPZL1, MRM2, MRPL16, MRPL23, MRPL30, MRPL43, MRPL50, MRPS2, MRPS22, MRPS23, MS4A4A, MS4A7, MSANTD2, MSL3, MSMO1, MT1F, MTAP, MTERF4, MTHFD2, MTIF2, MTIF3, MTMR10, MTMR12, MTMR3, MTMR6, MTPAP, MTR, MTRFR, MTRR, MTURN, MTX1, MUL1, MVB12A, MVP, MXI1, MYADM, MYBL1, MYCBP, MYD88, MYO5A, MYSM1, MZT2A, N4BP2, NAA38, NAA50, NADK2, NAF1, NAP1L1, NARS2, NBAS, NCAPD3, NCEH1, NCOA5, NCOA7, NCSTN, NDC1, NDFIP2, NDUFAF7, NDUFC2, NDUFV3, NEB, NECAP1, NEDD1, NEDD4, NEGR1, NEK1, NEK6, NENF, NEO1, NEURL1B, NFAT5, NFATC2, NFATC2IP, NFE2L1, NFE2L2, NFIL3, NFXL1, NFYB, NIF3L1, NIPBL, NLRP3, NOL4L, NOM1, NOSIP, NPEPPS, NR1D2, NR2C2AP, NR6A1, NRAS, NRIP3, NRP2, NSDHL, NSUN3, NT5C3A, NTAN1, NTMT1, NUBP1, NUCB2, NUDT14, NUDT19, NUDT4, NUDT9, NUFIP2, NUMA1, NUMB, NUP42, NUS1, NXT2, OARD1, OCLN, ODR4, OGA, OGFOD1, OGFOD2, ORAI3, ORC2, ORMDL2, OSBP, OSBPL11, OSBPL8, OSER1, OSGIN2, OSTM1, OTUD3, OTUD4, OTULIN, OXA1L, PACSIN2, PAFAH2, PALD1, PAN3, PANK3, PANK4, PAPOLG, PARP12, PARP16, PAX5, PAXBP1, PBDC1, PBK, PBRM1, PBX3, PCF11, PCGF5, PCM1, PCMTD2, PCNP, PCNX2, PCNX4, PCTP, PCYOX1, PCYT1A, PDCD2L, PDCD4, PDCD6IP, PDE4DIP, PDE7A, PDF, PDHX, PDIK1L, PDK1, PDK3, PDLIM2, PDLIM5, PDP1, PDS5A, PDS5B, PDSS1, PDSS2, PDZD8, PEDS1, PER2, PER3, PEX16, PEX2, PEX26, PEX3, PGBD5, PGLS, PGM2L1, PGM3, PHACTR2, PHAF1, PHC3, PHF20L1, PHF6, PHGDH, PHKA2, PHLDA1, PHLPP2, PHPT1, PHTF2, PI4K2B, PIAS1, PIAS2, PIBF1, PICALM, PIGA, PIGF, PIGU, PIGX, PIGY, PIK3C2B, PIK3C3, PIK3CA, PIK3CB, PIK3R1, PITHD1, PITPNA, PITPNC1, PIWIL4, PKNOX1, PLAA, PLAG1, PLCG2, PLCXD1, PLEKHA3, PLEKHB2, PLEKHF1, PLIN2, PLP2, PLSCR3, PMAIP1, PMS2, PNKP, PNPLA8, PNPT1, PNRC2, POGLUT1, POGLUT3, POGZ, POLA1, POLA2, POLD3, POLD4, POLH, POLQ, POLR2G, POLR2K, POLR3G, POLR3GL, POLR3H, POM121C, POMGNT2, POMK, POMT2, POR, PPARG, PPFIBP1, PPHLN1, PPIB, PPIF, PPIG, PPIL2, PPIL3, PPM1A, PPM1B, PPM1G, PPOX, PPP1R12A, PPP1R12B, PPP1R15A, PPP1R15B, PPP1R2, PPP1R3B, PPP2R3C, PPP3CC, PPP4R3A, PPP4R3B, PPTC7, PQBP1, PRAF2, PRAG1, PRDM4, PREPL, PRKAB2, PRKACB, PRKAG2, PRKAR2A, PRKAR2B, PRKD2, PRKX, PRMT3, PROK2, PROSER1, PRPF38A, PRPS1, PRPSAP1, PRPSAP2, PRRC1, PRRC2C, PSAT1, PSIP1, PSMA3, PSMA4, PSMA5, PSMD1, PSMF1, PTAR1, PTBP3, PTCD2, PTEN, PTER, PTGES3L-AARSD1, PTGR3, PTMS, PTP4A1, PTPN1, PTPN11, PTPN12, PTPN22, PTPN9, PTPRA, PTPRG, PTTG1, PTTG1IP, PUM2, PUS10, PUS3, PUS7L, PUSL1, PWWP2A, PYGO2, QKI, QNG1, QSER1, QTMAN, R3HCC1L, R3HDM1, R3HDM2, RAB11FIP4, RAB12, RAB21, RAB27B, RAB28, RAB2A, RAB2B, RAB33B, RAB3IL1, RAB5A, RAB5B, RAB8B, RABEP1, RABGAP1, RABGEF1, RAD17, RAD21, RAD50, RAI1, RALA, RALGAPA1, RALGPS2, RAMAC, RANBP2, RANBP6, RANBP9, RAP1B, RAP2C, RARA, RARS1, RASGRP3, RB1CC1, RBAK, RBM15, RBM18, RBM27, RBM28, RBM33, RBM41, RBM5, RBM6, RBSN, RC3H2, RCAN1, RCAN3, RCN2, RDH11, RDX, RECQL, REEP5, REPS1, RERE, REST, RETREG1, RFC1, RFC2, RFC4, RFK, RFWD3, RFX7, RGL4, RGPD6, RGPD8, RGS18, RHBDF2, RIC1, RICTOR, RIDA, RIGI, RILPL2, RIMKLB, RIMS3, RIN2, RIN3, RING1, RINL, RINT1, RIOK3, RIPK2, RIT1, RITA1, RLF, RLIG1, RLIM, RMC1, RMDN1, RMND5B, RMP64, RNF10, RNF111, RNF113A, RNF125, RNF138, RNF139, RNF14, RNF144A, RNF145, RNF149, RNF167, RNF168, RNF169, RNF185, RNF187, RNF19A, RNF19B, RNF2, RNF220, RNF24, RNF26, RNF38, RNF41, RNF44, RNF6, RNPEPL1, RO60, ROCK1, ROCK2, ROGDI, RP2, RPA3, RPAIN, RPAP3, RPE, RPL26L1, RPN1, RPP38, RPRD1B, RPS6KA4, RPS6KA5, RPS6KC1, RRAGB, RREB1, RRM2B, RRP8, RSBN1, RSPH3, RTL10, RTN3, RTN4RL2, RUBCN, RUFY1, RUNDC1, RUNX1, RUNX2, RUSC2, RWDD1, RWDD4, RYBP, SAAL1, SAMM50, SAMSN1, SANBR, SARS1, SARS2, SART1, SASH1, SAYSD1, SBNO1, SCAF11, SCAI, SCAMP1, SCAPER, SDCCAG8, SDF2, SDHB, SDHD, SDR39U1, SEC14L1, SEC23B, SEC24A, SEC24B, SEC31A, SEC31B, SEC62, SEC63, SECISBP2, SECISBP2L, SELENOI, SEMA4D, SEMA6B, SENP2, SENP7, SEPTIN10, SEPTIN7, SERINC1, SERPINB1, SERPINE1, SERPINE2, SETD3, SETD4, SEZ6L2, SF3A2, SF3B4, SF3B6, SFPQ, SGK3, SGO1, SH3BGRL, SH3PXD2A, SH3PXD2B, SHC3, SHFL, SHOC2, SIAE, SIGLEC9, SIK2, SIK3, SIN3B, SIPA1L2, SIRAL1, SIRT1, SKA1, SKA3, SKAP2, SKI, SKIL, SKOR2, SKP2, SLAMF8, SLC10A7, SLC15A2, SLC15A3, SLC15A4, SLC16A10, SLC16A6, SLC1A3, SLC25A17, SLC25A24, SLC25A30, SLC25A36, SLC25A46, SLC26A2, SLC2A12, SLC2A5, SLC30A1, SLC30A5, SLC30A6, SLC30A7, SLC31A2, SLC33A1, SLC35A3, SLC35A5, SLC35F2, SLC35F5, SLC37A2, SLC37A4, SLC38A1, SLC38A2, SLC38A9, SLC39A10, SLC39A6, SLC39A9, SLC41A2, SLC41A3, SLC45A4, SLC50A1, SLC60A2, SLC7A1, SLC7A11, SLC9A6, SLCO2B1, SLCO4C1, SLF1, SLFN11, SLK, SLMAP, SLX4, SMAD4, SMAP1, SMARCA5, SMARCAL1, SMARCC1, SMARCD1, SMC1B, SMC2, SMC3, SMC4, SMC5, SMC6, SMCHD1, SMCO4, SMDT1, SMG1, SMG8, SMIM15, SMIM20, SMURF1, SNAPC2, SNRNP48, SNRPD3, SNTB1, SNW1, SNX1, SNX13, SNX15, SNX21, SNX29, SNX3, SNX4, SNX9, SOCS4, SOCS5, SOCS6, SOCS7, SOS1, SOS2, SOWAHC, SOX13, SP100, SP3, SP4, SPAG1, SPAST, SPATS2, SPATS2L, SPCS3, SPECC1, SPECC1L, SPG11, SPIN4, SPINDOC, SPINT1, SPIRE1, SPOPL, SPPL3, SPRED1, SPRED2, SPRY2, SPSB3, SPTAN1, SREK1IP1, SRFBP1, SRGAP2, SRGAP2C, SRP19, SRP54, SRPK2, SRPRB, SRRM1, SSH1, SSU72, SSX2IP, ST13, ST3GAL6, ST6GAL1, STAB1, STAG1, STAG2, STAMBP, STARD3NL, STAU1, STAU2, STEEP1, STIM1, STIM2, STK17B, STK25, STK38, STK39, STMP1, STOML1, STRADB, STRBP, STRN, STS, STX10, STX11, STX12, STX17, STX2, STX5, STX7, STYX, SUB1, SUFU, SUMF1, SUPT16H, SUPT3H, SV2B, SWAP70, SYAP1, SYNJ1, SYNJ2, SYNRG, SYPL1, SYTL3, TAB2, TADA2B, TAF11, TAF1A, TAF1B, TAF2, TAF4B, TAF5, TAF9, TANK, TAOK1, TAOK3, TARS1, TASOR, TASP1, TATDN3, TBC1D1, TBC1D14, TBC1D15, TBC1D2, TBC1D20, TBC1D23, TBC1D24, TBC1D31, TBCE, TBCK, TBL1X, TBL1XR1, TBPL1, TBXAS1, TCEANC2, TCERG1, TCF7L2, TDG, TDRD7, TDRKH, TECPR2, TENT2, TERF1, TES, TET2, TFAP4, TFEC, TFG, TGDS, TGFA, TGFBR2, TGFBR3, TGM5, THAP4, THEM4, THG1L, THOC2, THUMPD2, THYN1, TIA1, TICRR, TIGAR, TIGD6, TIGD7, TIMMDC1, TIMP2, TIPARP, TIPE1, TK2, TKFC, TLDC2, TLE4, TLN2, TM9SF4, TMA7, TMBIM4, TMED5, TMED7, TMED8, TMEM131L, TMEM163, TMEM167B, TMEM170A, TMEM170B, TMEM18, TMEM181, TMEM184C, TMEM209, TMEM219, TMEM245, TMEM263, TMEM268, TMEM33, TMEM38B, TMEM39A, TMEM41A, TMEM41B, TMEM50A, TMEM62, TMEM68, TMEM69, TMEM87A, TMEM9, TMEM97, TMF1, TMLHE, TMOD2, TMOD3, TMTC2, TMTC3, TMX1, TNF, TNFAIP1, TNFRSF10D, TNIP3, TNKS, TNKS2, TNPO1, TNPO3, TOB2, TOMM20, TOP1, TOP2A, TOP2B, TOR1AIP2, TOR2A, TOX4, TP53BP2, TP53I13, TP53INP2, TPM1, TPMT, TPP2, TPRA1, TRAF3IP2, TRAF4, TRAM1, TRAPPC1, TRAPPC10, TRAPPC11, TRAPPC5, TREM1, TRIAP1, TRIM25, TRIM33, TRIM35, TRIM37, TRIM38, TRIM44, TRIM58, TRIOBP, TRIP10, TRMT10A, TRMT1L, TRMT2B, TRMU, TRPM7, TRUB1, TRUB2, TSC2, TSEN15, TSG101, TSHZ3, TSR1, TTBK2, TTC1, TTC13, TTC14, TTC19, TTC27, TTC33, TTK, TTL, TTLL5, TUBB3, TUBGCP5, TUT7, TVP23B, TWSG1, TXNDC15, TXNIP, TYW3, UACA, UAP1, UBA5, UBE2B, UBE2D3, UBE2Q2, UBE2R2, UBE2V1, UBE2V2, UBE2W, UBE3A, UBL3, UBN2, UBR1, UBR2, UBR5, UBTD2, UBXN2A, UCHL3, UCK1, UFM1, UGCG, UGDH, UGGT2, UHMK1, UNC119B, UNC50, UPB1, UPF2, UPF3A, UPF3B, UQCC1, UQCC3, UROS, USP10, USP13, USP14, USP16, USP31, USP32, USP34, USP37, USP38, USP42, USP53, USP6NL, USP8, UST, UTP25, UVRAG, UVSSA, VANGL1, VAV3, VEGFA, VEZF1, VEZT, VHL, VIPAS39, VKORC1L1, VLDLR, VMA21, VMA22, VPS13A, VPS13C, VPS26A, VPS37A, VPS37B, VPS45, VPS50, VPS51, VPS54, VPS8, VRK2, VTI1A, VTI1B, VWA5A, VWA8, WAC, WDR33, WDR36, WDR37, WDR48, WDR62, WDR83OS, WDR89, WIPF2, WNK1, WRN, WSB1, WSB2, WWP1, WWP2, XAF1, XK, XPNPEP3, XPO1, XPOT, XRCC2, XRN1, XRRA1, XYLB, XYLT1, YLPM1, YOD1, YPEL5, YTHDF1, YWHAZ, YY1, ZBED5, ZBTB2, ZBTB33, ZBTB35, ZBTB38, ZC3H12C, ZC3H12D, ZC3H13, ZC3H14, ZC3H6, ZC3HC1, ZCCHC10, ZCCHC14, ZCCHC3, ZCCHC8, ZCCHC9, ZDBF2, ZDHHC4, ZDHHC5, ZDHHC8, ZFAND4, ZFC3H1, ZFP91, ZFPL1, ZGPAT, ZGRF1, ZHX1-C8orf76, ZKSCAN1, ZKSCAN2, ZKSCAN3, ZMAT5, ZMIZ1, ZMYM2, ZMYM4, ZMYM5, ZNF100, ZNF107, ZNF121, ZNF124, ZNF138, ZNF140, ZNF142, ZNF180, ZNF195, ZNF225, ZNF227, ZNF230, ZNF24, ZNF25, ZNF26, ZNF260, ZNF267, ZNF274, ZNF277, ZNF280C, ZNF280D, ZNF281, ZNF292, ZNF302, ZNF319, ZNF326, ZNF343, ZNF35, ZNF367, ZNF41, ZNF414, ZNF430, ZNF436, ZNF445, ZNF449, ZNF45, ZNF460, ZNF468, ZNF469, ZNF480, ZNF496, ZNF500, ZNF512, ZNF518B, ZNF526, ZNF529, ZNF549, ZNF555, ZNF557, ZNF564, ZNF569, ZNF609, ZNF616, ZNF618, ZNF621, ZNF623, ZNF628, ZNF629, ZNF638, ZNF654, ZNF689, ZNF701, ZNF708, ZNF740, ZNF746, ZNF75D, ZNF761, ZNF764, ZNF771, ZNF777, ZNF780A, ZNF780B, ZNF791, ZNF800, ZNF805, ZNF83, ZNF845, ZRANB1, ZSCAN26, ZSCAN29, ZSCAN9, ZWILCH, ZWINT, ZXDA
Column: Table_2.XLSX-Up_E3330_Fold_2-Ensembl
Caption: Click here for additional data file

Paper: PMC8488223 (part 1 of 2)
